Gene lists read by software from the paper's tables and supplementary files (Rummagene). Names were converted to human gene symbols, whatever the organism studied; row order is not kept.

Genes (15): TP63, CEBPD, KRT3, IVL, CDH2, NTRK1, OCA2, ABCG2, ITGA9, ENO1, KRT15, ITGB1, KRT12, GJA1, EGFR
Column: v1.xml-Table_1-Gene_Symbol

Genes (42): TMEM217, ACKR1, PALM2AKAP2, SLC6A14, COXFA4L3, KRT24, IL33R, CTHRC1, CEACAM6, SLC2A3, LDB2, SPRR2A, CEACAM1, SPRR3, EMCN, AQP1, KRTAP3-2, GIMAP6, COL15A1, GIMAP8, STC1, RHOJ, TCIM, POSTN, CEACAM7, TFPI, HMOX1, SPRR1B, A2M, RNASE7, RGS5, ITM2A, APOLD1, TSPAN7, TCF4, CSF2RB, DEPP1, PDK4, MSRB3, CEACAM5, NNMT, SPRR1A
Column: v1.xml-Table_2-Gene_Symbol

Paper: PMC2939451
